Paper: PMC6399972
Gene lists read by software from the paper's tables and supplementary files (Rummagene). Names were converted to human gene symbols, whatever the organism studied; row order is not kept.

Column: 12967_2019_1824_MOESM2_ESM.docx-0-risk_genes
Caption: gene groups were shown in Additional file 1: Table S1. As illustrated in Fig. **2**  Additional file 2: Table S2. The coefficient value of 30 immune related risk genes
Genes (15): MAP3K8 ADIPOR2 RXRB CD79A CTF1 HLA-DOB LGR4 RELA CCL20 LIFR PSMC6 PIK3CG HSPA4 PTPN6 GPI

Column: 12967_2019_1824_MOESM2_ESM.docx-0-risk_genes_1
Caption: gene groups were shown in Additional file 1: Table S1. As illustrated in Fig. **2**  Additional file 2: Table S2. The coefficient value of 30 immune related risk genes
Genes (15): VEGFC DKK1 PSMD2 XCR1 PDGFB PAK4 HGF IL22RA1 SHC1 ADM AP3B1 HSPA2 IL23R RFXAP ANGPTL4
